Paper: PMC13510167
Gene lists read by software from the paper's tables and supplementary files (Rummagene). Names were converted to human gene symbols, whatever the organism studied; row order is not kept.

Column: v1.xml-Table_5-Gene
Genes (12): CCL2, CD163, COL1A1, COL1A2, FCGR3A, FN1, HCK, ITGAM, ITGB2, PTPRC, TLR4, TYROBP

Column: v1.xml-Table_6-Gene
Genes (20): C1QC, COL1A1, COL1A2, COL3A1, COL4A1, COL4A2, COL5A1, FBN1, FCGR3A, FN1, INHBA, ITGAM, LRRC32, MMP1, MMP2, PTPRC, THY1, TMEM119, TYR, VCAN

Column: v1.xml-Table_3-Gene
Genes (15): C1QB, CCN1, CCN2, CYBB, FBN1, GFRA1, GUCY1A1, INHBA, LRRC32, MATN3, MEF2C, MRC1, PCDH10, RNASE1, TMEM119
